Gene lists read by software from the paper's tables and supplementary files (Rummagene). Names were converted to human gene symbols, whatever the organism studied; row order is not kept.

Genes (39): TLR3, SLFN5, TRIM22, IFI16, IL7, PYHIN1, EFNB1, CD82, GLIPR2, SH2D2A, SOCS1, LACC1, IRF9, CCDC3, ERAP2, IRF7, TREM2, ULBP2, NLRP1, SMPDL3B, CASP1, CEACAM1, PSMB8, ISG15, AZU1, ILDR2, DOCK8, EBI3, GDF15, IRF5, TAP1, STING1, SPRY1, SYK, KCNK6, BLNK, TYROBP, INPP5D, EPHB6
Column: ijms-24-07645.nxml--Gene_Name
Caption: found to be upregulated by p53 in only 16 out of 57 transcriptomic studies (**Table 1**)  The selected genes associated with immunity that are strongly activated by treatment with actinomycin D and nutlin-3a (A+N). The third column shows the number of transcriptomic studies that identified the gene as a p53 target, from the set of 57 reports reviewed by Fischer et al. [8]AZU1BLNKCASP1CCDC3CD82CEACAM1DOCK8EBI3EFNB1EPHB6ERAP2GDF15GLIPR2IFI16IL7ILDR2INPP5DIRF5IRF7IRF9ISG15KCNK6LACC1NLRP1PSMB8PYHIN1SH2D2ASLFN5SMPDL3BSOCS1SPRY1STING1SYKTAP1TLR3TREM2TRIM22TYROBPULBP2

Paper: PMC10143509
